Source: Rummagene, which extracts columns of genes from supplementary tables. Genes are given as human symbols even where the study used another organism, and not in the table's order.

Genes (18): ABCD3 ACADSB ACAT2 ADIPOR2 CYP51A1 FADS1 FADS2 FASN FDFT1 HACD2 HMGCR IGFBP4 LSS SCAP SCD SLC38A2 SQLE STARD4
Column: 12864_2017_4096_MOESM5_ESM.xlsx-let-7c_Target_Genes-Gene
Caption: here (Fig. 4). Results not presented in Fig. 4 are provided in Additional file **5**  All chicken target genes for let-7c, miR-20b, and miR-183 selected for validation in the RCAS experiment. Relative luciferase activities (relative to the scrambled control) and p-values are provided. (XLSX 13 kb)

Genes (10): ABCD3 ACADSB ACOX1 ACSBG2 ADIPOR2 BCO1 FADS1 HEBP1 MSMO1 SCAP
Column: 12864_2017_4096_MOESM5_ESM.xlsx-miR-20b_Target_Genes-Gene

Genes (11): ABCD3 BCO1 ELOVL6 FADS1 FASN HACD2 HEBP1 IGFBP4 INSIG1 LSS SQLE
Column: 12864_2017_4096_MOESM5_ESM.xlsx-miR-183_Target_Genes-Gene

Paper: PMC5583987
